Source: Rummagene, which extracts columns of genes from supplementary tables. Genes are given as human symbols even where the study used another organism, and not in the table's order.

Genes (10): ASXL1, BCOR, DNMT3A, GNB1, PHF6, RAD50, SRSF2, STAG2, TP53, ZRSR2
Column: 41375_2024_2228_MOESM1_ESM.docx-1-Other_mutation

Paper: PMC11147762
